Paper: PMC8962499
Source: Rummagene, which extracts columns of genes from supplementary tables. Genes are given as human symbols even where the study used another organism, and not in the table's order.

Column: 12967_2022_3354_MOESM1_ESM.docx-2-Gene
Caption: Patients with MDS (N = 30) and de novo AML (N = **1**)  Additional file 1: Figure S1. Validation of EPC identity. Table S1. Clinical characteristics of MDS patients. Table S2. Antibody information. Table S3. Top 20 up and down regulated genes in higher-risk MDS BM EPCs than lower-risk MDS BM EPCs. Table S4. Top 20 up and down regulated genes in AML BM EPCs than higher-risk MDS BM EPCs. Table S5. The primer sequences of genes used for qRT-PCR
Genes (17): CCNA1, TCEAL7, PIWIL4, IL1B, C3orf80, TSPOAP1, GTSF1, MT1M, APOBEC3B, CHRNA6, SLITRK4, CBX2, PCYT1B, PROM1, DYNLT5, IKZF2, FLT3

Column: 12967_2022_3354_MOESM1_ESM.docx-2-Gene_1
Genes (12): HBA1, NXPH4, PRG3, CAMP, LOC102724971, ANGPTL4, SLC47A1, ADTRP, AFAP1L1, COL23A1, B3GNT7, NFASC

Column: 12967_2022_3354_MOESM1_ESM.docx-3-Gene
Genes (14): TRIM63, SMIM11, DNM1, PDPN, KIF17, NCAM1, PSENEN, COL23A1, MYO7B, MT-ATP8, ADTRP, ADRA2C, SERPINB7, IGSF1

Column: 12967_2022_3354_MOESM1_ESM.docx-3-Gene_1
Genes (20): GPR174, APOBEC3A, HLA-DRB1, FCGR3B, SELL, SELP, C11orf21, PPBP, IL18RAP, TNNT3, HDC, RHEX, BEND4, KCNK17, COL4A5, TSPAN32, HLA-DRB5, ITGA2B, SKAP1, HLA-DQA1

Column: 12967_2022_3354_MOESM1_ESM.docx-4-Gene
Genes (16): MCL1, CASP3, CASP2, VWF, CDKN1A, KDR, CXCL12, BAX, KITLG, TP53, HAVCR2, CCNE1, CIITA, NFKB1, LGALS9, CDH5
